Paper: PMC8165754
Gene lists read by software from the paper's tables and supplementary files (Rummagene). Names were converted to human gene symbols, whatever the organism studied; row order is not kept.

Column: br-15-01-01436.nxml--Target_gene
Caption: miRNAs are upregulated in UCC, acting by silencing tumor suppressor genes or activating oncogenes (**Table II**)  Upregulated tumor-inducing miRNAs in the UCCTIMP2VHLPLK2TP63APPL1DAB2MARK1FOXO1FOXA2SRCIN1TP53INP1INPP5ACDH1FOXO1 and p27Kip1CHL1
Genes (14): FOXA2 CDH1 TP63 APPL1 PLK2 DAB2 VHL SRCIN1 INPP5A FOXO1 TIMP2 TP53INP1 CHL1 MARK1
